Paper: PMC10686370
Gene lists read by software from the paper's tables and supplementary files (Rummagene). Names were converted to human gene symbols, whatever the organism studied; row order is not kept.

Column: sbad063_suppl_supplementary_material.docx-1-Supplementary_Table_2_Novel_genomic_loci_associated_with_vitamin_D_levels_at_condFDR_01_given_association_with_schizophrenia_4
Caption: 77 258 controls,22 and for vitD serum concentration (417 580 individuals) from https://cnsgenomics.com/content/data. See **Supplementary Materials**  Click here for additional data file
Genes (63): ARHGAP44, ARID1B, BEND7, BIRC6, C1orf185, CADM1, CADPS, CDH10, CDH11, CHD4, CPXM2, CYP3A5, DGKG, DIAPH3, DLG2, DNAH10, EEA1, FILIP1, FLRT2, GDAP1, GRM3, HAVCR1, HDAC4, HERC2, HLA-DQB1, HNF4A, HR, JMJD1C, KCNG1, KCTD8, MCTP1, MLLT10, MSMO1, N4BP2, NCK2, NFIX, NLGN1, NOX4, NRG1, NUDC, NUFIP2, PCDH7, PDE8B, PLCL2, PPP1R9A, PRR13, RAPH1, RASGRP1, RREB1, SALL1, SDCCAG8, SEMA4B, SF3B3, SORCS3, SPIRE2, TAC1, TAF1B, TM4SF20, TNC, TP53, ZFPM2, ZNF318, ZNF804A
